Gene lists read by software from the paper's tables and supplementary files (Rummagene). Names were converted to human gene symbols, whatever the organism studied; row order is not kept.

Genes (32): ADRA1A ADRA2A ADRA2B ADRB1 ADRB2 ALOX5 BCHE CCL2 CES1 DDR1 EGFR FGFR1 FGFR2 FGFR3 FGFR4 GATM LCT LPL MAOA MAOB MET MKI67 MVD PDGFRA PLA2G1B PLA2G2E PPARG PTGS1 PTGS2 RET TAAR1 UGCG
Column: fonc-11-697247.nxml--Gene_names
Caption: and creatine (C00300), participated in the interaction network. As shown in Figure 6A and **Table 2**  Key direct targets of anlotinib combined with XHW in the treatment of lung cancerBCHEALOX5PTGS2PTGS1LPLCES1PPARGPLA2G2EPLA2G1BUGCGLCTADRA1AADRB1ADRB2MAOBADRA2AMAOATAAR1ADRA2BGATMc-KitFGFR4EGFRCCL2FGFR3VEGFR2,VEGFR1,FGFR2PDGFRB,FGFR1PDGFRAMKI67METDDR1MVDRET

Paper: PMC8381607
